Paper: PMC9847511 (part 3 of 4)
Gene lists read by software from the paper's tables and supplementary files (Rummagene). Names were converted to human gene symbols, whatever the organism studied; row order is not kept.

Column: Table4.XLSX-Arkusz1-Unnamed_37
Caption: Click here for additional data file
Genes (1403): AAK1, ABCC5, ABHD17C, ABI2, ABR, ABTB2, ACTC1, ACTR10, ACVR1B, ACVR2A, ACVR2B, ADAM10, ADAM19, ADAMTS3, ADAMTSL1, ADAMTSL3, ADCY6, ADGRL2, ADGRL3, ADNP, ADPRH, ADSS2, AEBP2, AFF1, AFF3, AFF4, AGAP3, AGPS, AGTR1, AGTR2, AHDC1, AICDA, AK5, AKAP1, AKAP11, AKAP13, AKAP5, AKIRIN1, AKT3, ALCAM, ALPI, ALX1, AMIGO2, AMMECR1L, AMOTL1, ANGPT1, ANK2, ANK3, ANKRD12, ANKRD17, ANKRD22, ANKRD29, ANKRD50, ANKS1B, ANO1, ANOS1, ANP32B, ANTXR1, AOC3, AP2B1, AP2M1, AP3S1, AP4B1, AP4E1, APBA1, APBB2, APC, APP, AREL1, ARFGEF1, ARFGEF2, ARFGEF3, ARHGAP11A, ARHGAP29, ARHGAP40, ARHGAP44, ARHGEF26, ARHGEF7, ARID1A, ARID1B, ARID4A, ARID4B, ARIH1, ARIH2, ARL17A, ARMCX1, ARNT, ARPC2, ARRDC2, ARSK, ASAP1, ASCL1, ASCL2, ASH1L, ASXL1, ASXL3, ATAD2B, ATAD5, ATG3, ATL2, ATP11B, ATP13A3, ATP1B1, ATP1B3, ATP2A2, ATP2B2, ATP2B4, ATP5MK, ATP5PF, ATP6V0C, ATP6V1B2, ATRN, ATRNL1, ATXN1, ATXN7, AUTS2, AVL9, AXIN1, B4GALNT2, B4GALT2, B4GALT4, B4GALT5, BACH2, BAG4, BAZ1A, BBC3, BBX, BCAS1, BCL11A, BCL11B, BCL2L11, BCL6, BCL7A, BEND3, BEND6, BMI1, BMP2, BMP3, BMP7, BNC2, BOD1, BPTF, BRCA1, BRD10, BRD4, BRD8, BRI3BP, BRINP1, BTAF1, BTBD7, BTG1, C11orf71, C11orf87, C1QL1, C1orf52, C4orf46, C5orf15, C5orf22, C5orf24, C6, C7orf57, CA10, CAB39, CACNA2D2, CACNB4, CADM1, CADM2, CALM2, CAMK2D, CAMK2N1, CARF, CARM1, CASD1, CASP3, CAV2, CAVIN2, CBX5, CCDC14, CCDC170, CCDC6, CCDC71L, CCDC82, CCL2, CCN3, CCNB2, CD164, CD274, CD302, CD55, CD83, CD8B, CD9, CD96, CDC42SE2, CDH11, CDH7, CDH8, CDK12, CDK13, CDK17, CDKN1C, CDON, CDYL, CDYL2, CECR2, CELF4, CELF5, CELSR2, CEMIP2, CEP170, CEP57L1, CEP76, CERT1, CGNL1, CHD3, CHD5, CHERP, CHL1, CHML, CHRM2, CILP, CITED2, CKAP5, CKS2, CLCA2, CLDN12, CLDN23, CLDN7, CLDN8, CLEC3A, CLEC4C, CLHC1, CLIC2, CLIP1, CLK2, CLK4, CMIP, CMKLR2, CMPK1, CNOT6L, CNOT8, CNTLN, CNTN1, CNTRL, COG5, COL13A1, COL21A1, COL4A6, COL8A1, COLEC12, COMMD3-BMI1, COPS7B, COPS8, COQ10B, COQ7, COQ8A, COX10, COX11, CP, CPEB2, CPEB4, CREB1, CREB5, CREBRF, CREBZF, CRMP1, CSMD1, CSMD2, CSNK1G3, CSPG5, CSRNP3, CTDNEP1, CTDSPL2, CTHRC1, CTLA4, CUBN, CUL1, CUL2, CUL3, CUL5, CUX1, CWC25, CXCL3, CXCR2, CXCR4, CXXC4, CYB5R4, CYB5R5, CYFIP2, CYP1A1, CYRIB, DAB2, DAB2IP, DACH1, DARS1, DCAF4L1, DCLK2, DCN, DCTN2, DCTN4, DCUN1D1, DCUN1D3, DCUN1D5, DCX, DDHD2, DDR1, DDX18, DDX31, DDX52, DEFB132, DEK, DEMA1, DENND6A, DFFB, DGKE, DGKI, DIDO1, DIP2B, DIP2C, DIRAS2, DISC1, DKK1, DLG2, DLGAP1, DLGAP5, DLL1, DLX4, DLX6, DMD, DNAAF4, DNAH12, DNAJA2, DNAJC27, DNAJC8, DNM1L, DNMT3A, DOCK4, DOCK5, DOCK9, DPH6, DSCAML1, DTWD1, DTX4, DUXA, DYNAP, DYNLL1, DYRK4, DZIP3, E2F3, E2F4, EBAG9, EBF1, EBF2, EBF3, EFCAB11, EFNA5, EFS, EID1, EIF2AK4, EIF4B, EIF4ENIF1, EIF5A2, ELAPOR2, ELAVL1, ELAVL2, ELFN1, ELL, ELMO2, ELMOD2, ELOVL5, ELOVL7, EMC8, EMCN, EML1, EMSY, EN2, ENKD1, ENTR1, EOLA2, EOMES, EP300, EPB41L5, EPCAM, EPG5, EPHA3, EPHA5, EPHX4, EPS15L1, EPSTI1, ERAP1, ERBIN, ERG, ETV5, EVI5, EXOC4, EXOSC10, EXOSC7, EYA4, FABP3, FAM135A, FAM168B, FAM20B, FAM229B, FAM76B, FAM91A1, FASTKD3, FAXC, FBN2, FBRS, FBXL16, FBXL3, FBXO21, FBXO34, FBXO38, FBXW11, FCHO2, FERMT2, FEZF2, FGB, FGF18, FGF19, FGF7, FHIP2A, FHOD3, FIBIN, FKBP14, FLI1, FLRT2, FLT3LG, FMN1, FMNL3, FNIP1, FNIP2, FOXD3, FOXF1, FOXJ3, FOXO1, FOXP1, FRYL, FUBP1, FUCA1, FXR1, FZD1, FZD4, GABBR2, GABPB1, GABRA4, GABRA5, GABRB2, GABRG2, GAD1, GATA2, GBX2, GCC2, GCLC, GDF6, GDNF, GHITM, GHRL, GINS1, GINS3, GIT2, GJA1, GJC1, GK5, GLCCI1, GLCE, GLI2, GLIS3, GLRA3, GLRB, GLYAT, GNA13, GNAI1, GNAQ, GNAS, GNAT1, GNAZ, GNB4, GNG12, GNG5, GNPTAB, GOLGA1, GOLGA5, GOLGA8H, GOLGA8J, GOLGA8M, GOLIM4, GOPC, GPAM, GPD1L, GPD2, GPHN, GPM6A, GPR137C, GPR171, GPR6, GPRIN3, GPSM2, GRB10, GRHL2, GRIA3, GRID1, GRID2, GRIN2A, GRIN3A, GRIN3B, GRIP1, GRN, GTF2A1, GTF2H3, GTF2IRD1, GTF3C4, GTPBP1, GTPBP2, GUCY1A1, GYPA, HAPLN1, HAT1, HBP1, HECTD2, HECW2, HELQ, HEPACAM2, HERC1, HIC1, HIF1A, HIVEP1, HIVEP2, HLF, HMGA2, HMGB3, HMGCR, HMGCS1, HMGN1, HMGXB4, HNRNPL, HNRNPR, HNRNPU, HOOK3, HOXA1, HOXB2, HOXB7, HOXC9, HS3ST3A1, HS3ST5, HS6ST1, HS6ST2, HS6ST3, HSD17B12, HSPA12A, HSPD1, HTR7, HYCC2, IBSP, ICE2, IGF2R, IKZF2, IKZF5, IL15, IL17RD, IL18RAP, IL22RA2, INIP, INO80D, INSM1, INSYN2A, INTS6, IRF6, IRS2, ISCU, ITGA2, ITGB1, ITM2A, IVNS1ABP, IWS1, JADE1, JADE2, JARID2, JAZF1, JMJD1C, JMY, JPH3, KALRN, KAT6A, KAZALD1, KCNA2, KCNC1, KCNC2, KCNMA1, KCTD10, KCTD3, KDELR1, KDELR2, KDM2B, KDM3A, KDM6A, KEAP1, KHDRBS1, KIAA1217, KIF13A, KIF18B, KIF1B, KIF21B, KIF26A, KIF26B, KIF2A, KIF3A, KLC1, KLF4, KLF9, KLHDC1, KLHL14, KLHL15, KLHL29, KMT2B, KMT2C, KMT2E, KMT5B, KNTC1, KPNA4, KRABD4, KRAS, KRIT1, KRT1, KRT85, KSR2, KYAT1, L3MBTL3, LAMA4, LAMP1, LARP4, LBR, LDLR, LEMD3, LEO1, LEPROT, LGR4, LHFPL4, LHX1, LIN54, LIX1L, LMBR1, LMNB2, LMTK2, LONRF1, LRCH1, LRIG1, LRP12, LRP1B, LRP5, LRP6, LRRC15, LRRC4, LRRC8B, LRRTM3, LSM14B, LSM8, LSMEM2, LTBP3, LY75-CD302, LYPD6, LYRM7, LZTS2, M6PR, MACC1, MAGEL2, MAGI3, MAK, MAML3, MAN1A2, MAP3K12, MAP3K2, MAP3K20, MAP3K7CL, MAP3K8, MAP4K3, MAPK1IP1L, MAPRE2, MARCHF5, MARCHF6, MARCKS, MAST4, MAX, MBD5, MBL2, MBNL1, MBNL2, MBNL3, MBTD1, MCTP1, MECOM, MED13, MED4, MEF2C, MEGF11, MEGF9, MEMO1, MEN1, METTL3, MFAP1, MGAT4A, MIDEAS, MIER3, MITF, MLLT10, MMP28, MNT, MOB1B, MORF4L1, MPP7, MR1, MRC1, MRFAP1, MROH9, MRPL11, MRPL49, MRPS21, MRTFB, MSMO1, MT1X, MTSS1, MYBL1, MYCL, MYSM1, MYT1L, MZT1, NAA16, NAB1, NAIP, NALCN, NAMPT, NAP1L4, NAPG, NAV3, NBEA, NCAN, NCK1, NCKAP5, NCOA6, NDEL1, NDNF, NDUFB5, NECAB1, NECTIN4, NEDD1, NEDD4, NEDD4L, NEK2, NEK7, NEO1, NET1, NETO2, NEUROG1, NFASC, NFATC2, NFIA, NFIB, NFKBIA, NFKBIZ, NFYA, NHLRC1, NID1, NIPBL, NKTR, NLGN1, NLGN4Y, NLK, NMNAT1, NOVA2, NPAS3, NPHP4, NPHS1, NPR3, NPTN, NPTXR, NR2E1, NR2F2, NR3C1, NR4A3, NRIP1, NRK, NSD1, NTN1, NUBP1, NUBPL, NUCKS1, NUDT21, NUDT4, NUP133, NUP153, NUS1, NXNL2, NYAP2, OCIAD2, OCLN, OR2L13, ORC4, ORMDL3, OSBPL6, OSBPL8, OSMR, OTOGL, OTP, OTUD1, OTUD6B, P2RY1, P3H2, PABIR1, PABIR2, PAFAH1B1, PAK1IP1, PALB2, PALD1, PAN3, PAPOLA, PAPOLG, PAPSS2, PARD6B, PARP14, PARVA, PATL1, PAX7, PBDC1, PCCA, PCDH19, PCDH7, PCDHA1, PCDHA10, PCDHA11, PCDHA12, PCDHA13, PCDHA2, PCDHA3, PCDHA4, PCDHA5, PCDHA6, PCDHA7, PCDHA8, PCDHAC1, PCDHAC2, PCGF5, PCLO, PCYT2, PDE10A, PDE1B, PDE2A, PDE4A, PDGFRA, PDHA1, PDIA3, PDIA5, PDK1, PDZD7, PDZRN4, PEX3, PFKFB2, PGAP1, PGR, PGRMC2, PHC1, PHF2, PHIP, PHLDA3, PHTF2, PIAS3, PIK3AP1, PIK3CA, PIM3, PITPNM3, PKIA, PKN2, PKP4, PLEKHA5, PLK1, PLPPR1, PLS3, PLSCR4, PMP2, POF1B, POLA1, POLE3, POLR1B, POLR3E, POT1, POU2F2, POU3F1, PPARGC1A, PPARGC1B, PPFIA1, PPIP5K1, PPM1A, PPM1G, PPP1CA, PPP1CC, PPP1R10, PPP1R12A, PPP1R14C, PPP1R3B, PPP1R8, PPP1R9A, PPP2CA, PPP2R5C, PPP3CA, PPP3R1, PPP4R2, PPP6R3, PRDM1, PRDM10, PRIMA1, PRKAA2, PRKCE, PRKD3, PRKG2, PRKX, PRPF4, PRPF40A, PRR12, PRRC2C, PRRX1, PSMC2, PSMD5, PSMG2, PSMG4, PSTPIP2, PTGER3, PTK2B, PTMA, PTPN4, PTPRB, PTPRC, PTPRJ, PTPRS, PTPRT, PUM1, PUM2, PURA, PUS7, QKI, QSER1, R3HDM1, RAB10, RAB11FIP2, RAB11FIP3, RAB14, RAB18, RAB40B, RAB40C, RAB5C, RAB8B, RABGAP1L, RAD21, RAD51C, RAD9B, RALGPS1, RAN, RANBP9, RAP1B, RAP1GAP2, RAPGEF2, RAPGEFL1, RARB, RASL11B, RASSF3, RASSF8, RBBP5, RBBP6, RBFOX3, RBL1, RBM23, RBM27, RBM5, RBM7, RBMS1, RBPJ, RCAN2, RDX, REEP1, RERGL, REV1, REV3L, RFC1, RFC5, RFX7, RGMB, RGPD3, RGPD4, RGPD5, RGPD6, RGPD8, RGS6, RIC1, RIF1, RIMKLB, RIMS2, RING1, RLF, RLIM, RMC1, RNF138, RNF139, RNF169, RNF180, RNF220, RNF38, RNMT, RNPS1, ROPN1, ROPN1B, ROR2, RORA, RPA2, RPL28, RPL29, RPP14, RPS3, RPS6KA5, RRAS2, RRM2B, RRP1B, RSL24D1, RSPH4A, RSPO3, RTL8A, RUNX2, RUNX3, RXRA, S1PR3, SACK1B, SALL4, SAMD4A, SAMSN1, SAT1, SATL1, SCAF8, SCAMP2, SCAMP5, SCN3A, SCN3B, SCRIB, SCRN1, SCUBE3, SCYL1, SEC11A, SEC24A, SEC24D, SEC63, SECISBP2L, SEMA3A, SEMA3C, SENP7, SEPTIN3, SEPTIN7, SERINC5, SERPINE2, SERPINH1, SERTAD2, SERTAD4, SERTM1, SETBP1, SETD1A, SEZ6, SF3B1, SF3B3, SGCZ, SH2B3, SH3BP4, SHISA6, SHOC2, SIN3A, SINHCAF, SIPA1L2, SIRT1, SIX1, SKI, SKIDA1, SKIL, SLAIN2, SLC10A7, SLC12A8, SLC16A7, SLC1A4, SLC20A2, SLC24A2, SLC25A12, SLC25A15, SLC25A26, SLC25A4, SLC25A53, SLC26A7, SLC30A4, SLC33A1, SLC35F1, SLC39A10, SLC44A3, SLC5A1, SLC5A12, SLC5A3, SLC6A6, SLC7A11, SLCO1A2, SLF2, SLIT2, SLITRK4, SLITRK5, SMAD9, SMARCC1, SMARCD2, SMC6, SMG1, SMOC1, SMPX, SMURF1, SNAP25, SNRPB2, SNRPD1, SNTB2, SNX14, SNX25, SNX9, SOBP, SORBS2, SORCS3, SOX1, SOX11, SOX2, SOX3, SOX4, SOX6, SOX8, SOX9, SP1, SP3, SP5, SP8, SPAG9, SPAST, SPATA6, SPCS3, SPMIP4, SPNS2, SPRY2, SPRY3, SPTLC1, SPX, SREBF1, SRI, SRRM4, SRSF4, SRSF5, SSBP3, SSX2IP, ST7, STAG1, STARD3NL, STARD7, STAT2, STAT5A, STEAP4, STK39, STRAP, STRBP, STRN3, STT3B, STX16, STXBP5, STXBP5L, SUFU, SUMO2, SUMO3, SUN1, SUSD6, SUZ12, SV2C, SWAP70, SYPL1, SYT4, SYVN1, TAB2, TAB3, TACC1, TACSTD2, TAF4, TAF6, TAL1, TANC1, TAOK1, TBC1D10A, TBC1D12, TBC1D20, TBC1D22B, TBC1D8B, TBP, TBX18, TBX2, TCEAL7, TCEANC, TCERG1L, TCF21, TCF4, TCF7L2, TDO2, TDRD5, TET2, TFAM, TGFBRAP1, THAP11, THBD, THBS1, THSD7B, TIA1, TIAL1, TIAM1, TIPARP, TLK1, TLN2, TMA16, TMEM106B, TMEM164, TMEM170A, TMEM170B, TMEM184B, TMEM237, TMEM248, TMEM47, TMOD2, TNFRSF10B, TNFRSF11B, TNFRSF1A, TNFSF11, TNRC6B, TOP1MT, TOP2B, TOPBP1, TP53INP1, TP63, TPCN1, TPM1, TRA2B, TRAPPC10, TRDMT1, TRDN, TRHDE, TRIB1, TRIM2, TRIM33, TRIM37, TRIM4, TRIM43B, TRIM63, TRIM7, TRIO, TRIP11, TRIP12, TRMT10B, TRRAP, TSC22D1, TSEN15, TSEN2, TSHZ1, TSN, TSPYL6, TTBK2, TTC28, TTC9, TTLL5, TUBE1, TVP23B, TVP23C, TWIST2, TXNRD2, UAP1, UBAC2, UBE2E2, UBE2F, UBE2G1, UBE2K, UBE2T, UBE2W, UBL3, UBQLN1, UBQLN2, UBR5, UNC5C, USH2A, USP10, USP12, USP28, USP33, USP47, USP6NL, USP7, UTP23, VAV2, VCAM1, VCPIP1, VCPKMT, VDAC1, VDAC3, VEZF1, VPS13D, VPS35L, VRK1, VSTM2B, WAC, WARS2, WASL, WDFY3, WDR17, WDR33, WDR36, WDR47, WDR82, WNK3, WNT5A, WWC1, XK, XPO4, XRCC4, XRCC5, XRRA1, YEATS4, YKT6, YPEL2, YTHDF3, YWHAB, YY1, ZBTB20, ZBTB33, ZBTB38, ZBTB44, ZBTB7A, ZC3H12B, ZCCHC14, ZDHHC15, ZDHHC2, ZDHHC20, ZDHHC21, ZDHHC23, ZEB1, ZEB2, ZFAND5, ZFHX3, ZFHX4, ZFP1, ZFP37, ZFP82, ZFR, ZFYVE9, ZHX2, ZIC1, ZIC2, ZIC5, ZMIZ1, ZMYND11, ZMYND8, ZNF10, ZNF100, ZNF117, ZNF12, ZNF143, ZNF148, ZNF195, ZNF207, ZNF219, ZNF254, ZNF257, ZNF26, ZNF268, ZNF300, ZNF384, ZNF407, ZNF417, ZNF43, ZNF430, ZNF438, ZNF451, ZNF507, ZNF514, ZNF544, ZNF546, ZNF559-ZNF177, ZNF587, ZNF609, ZNF615, ZNF618, ZNF626, ZNF638, ZNF674, ZNF675, ZNF682, ZNF703, ZNF704, ZNF708, ZNF714, ZNF718, ZNF721, ZNF737, ZNF83, ZNF85, ZNRF3, ZSCAN30, ZZEF1

Column: Table4.XLSX-Arkusz1-Unnamed_40
Caption: Click here for additional data file
Genes (47): ADCY1, AGO2, AP1AR, ATP11C, BAZ2A, CAMTA1, CDC25A, CDYL2, CTDSPL, DESI2, EPDR1, ETFDH, FGFR3, FZD8, HES7, HOXA1, HS3ST2, HS3ST3B1, KBTBD8, LRRC8B, MBNL1, MTMR3, MTOR, NOX4, NR6A1, PCSK9, PPFIA3, PPP3CA, PRDM1, PTGR3, RAP1B, RASA2, RAVER2, RMND5A, RNF144B, SMARCA5, ST6GALNAC4, TAOK1, THAP2, TMPRSS13, TRIB1, TRIB2, TRIM71, TTC39A, ZNF197, ZNRF2, ZZEF1

Column: Table4.XLSX-Arkusz1-Unnamed_43
Caption: Click here for additional data file
Genes (53): AGFG2, ANKRD13C, CLCC1, CREM, DEDD, DRAM1, DSE, EPN2, FA2H, FAM117A, FGF12, GIMAP1, GSK3B, HLF, HS3ST2, HSD11B1, KMT5B, LIN7A, LOXL3, MAPK9, MON2, NCKAP1L, NELFA, NIBAN1, NOP9, NOVA1, NUP210, PAFAH1B1, PDE4D, PHEX, RAB2A, RANBP6, RECQL, RND3, RSBN1L, SEC61A2, SFMBT1, SLBP, SLC2A8, SOCS4, SOCS5, SOX4, SPRED1, SRPK1, SULT1C3, TNFSF10, TVP23B, UCK1, UCK2, XPOT, ZFHX3, ZNF664, ZNF736

Column: Table3.XLSX-Arkusz1-Unnamed_1
Caption: Click here for additional data file
Genes (30): ARFGAP1, ARHGEF18, ASB8, ATCAY, BAZ2A, BCL11B, CUL1, CWC25, FOXP4, MBD3, PGCKA1, PRKRIP1, PRRC2B, RUNX1T1, SACM1L, SERPINA1, SETBP1, SIX2, SKI, SLC35E4, SLC43A2, TET3, USP19, VASP, ZBED4, ZBTB4, ZFP41, ZNF213, ZNF484, ZNF865

Column: Table3.XLSX-Arkusz1-Unnamed_4
Caption: Click here for additional data file
Genes (800): ABCD1, ABR, ABTB3, ACBD3, ACE, ACSL1, ACSL4, ACSM2A, ACTL10, ACVR2B, ADAM10, ADAM11, ADAM12, ADAM22, ADAMTS2, ADCY5, ADD2, ADGRG2, ADIPOR2, ADO, ADRA1D, AFF4, AGO4, AGTR1, AGTRAP, AHCYL2, AK3, AK4, AKAP6, AKIP1, ALCAM, ALDOA, ALG13, ALS2CL, AMER1, AMER2, AMOTL1, ANHX, ANK2, ANK3, ANKRD36C, ANKRD52, ANKS1A, ANP32A, AP1B1, AP1S2, AP4B1, AR, ARHGAP1, ARHGAP26, ARHGAP44, ARHGDIB, ARHGEF3, ARHGEF33, ARID4A, ARID4B, ARL8B, ARPP19, ARSB, ASB1, ASB4, ASIC2, ASPHD2, ASPNAT, ASTN1, ATG4B, ATG5, ATG9A, ATMIN, ATP13A4, ATP5IF1, ATP6V0B, ATP6V1C1, ATP6V1E1, ATXN1L, ATXN7, ATXN7L3, AXL, B3GALNT1, BAZ2A, BCAN, BCL11B, BCL2, BCL2L13, BCL6, BEST1, BMP3, BNC2, BRINP1, BRPF3, BTBD18, C14orf132, C1orf74, C2CD4A, C3orf70, CA10, CA7, CACHD1, CACNA1C, CACNA1E, CACNA2D2, CACNB3, CALCB, CALCR, CALHM1, CAMK4, CAMSAP1, CAMTA1, CAP1, CAPN6, CASP2, CBFA2T3, CBFB, CBLN4, CBX3, CCDC50, CCDC85A, CCL22, CCN5, CCND1, CCNE2, CCNJL, CCR1, CD47, CDC25A, CDH13, CDH4, CDH9, CDIP1, CDK6, CDKL2, CDS2, CELF3, CERS6, CFAP251, CFAP418, CHD1, CHM, CHMP7, CHST13, CLCN3, CLDN18, CLIC5, CLOCK, CNOT6, CNOT6L, CNTN2, CNTN3, CNTNAP1, CNTNAP2, COL12A1, COL26A1, COL4A4, COL5A2, COPZ1, CORO1C, CPD, CPEB3, CPLX2, CPSF6, CR2, CRACDL, CRB3, CREB3L1, CREB3L2, CRHR1, CRTC1, CRY2, CSF1R, CSRNP3, CTDSP2, CTDSPL, CTNND2, CUEDC1, CWC25, CXCL10, CYREN, DAAM1, DAGLA, DAPK2, DCAF7, DCP1A, DCX, DDX17, DGAT1, DGKH, DGKZ, DIXDC1, DLL1, DMAC2L, DMWD, DNAJB1, DNAJC16, DNAJC24, DNM1L, DNM3, DNMBP, DORIP1, DPH6, DPP3, DPYSL4, DUOXA1, DYRK2, E2F3, E2F5, EDAR, EEF2K, EFNB1, EIF1AD, EIF2S2, ELL2, ELMOD1, EMC1, EME1, EML5, ENAM, EPHA4, EPN2, EPS15L1, ERC1, ERGIC1, ERICH1, ERLIN1, ESYT3, ETV6, EVI5L, F2RL2, FAM107A, FAM117B, FAM120AOS, FAM131B, FAM162B, FAM167A, FAM219A, FAM76A, FAT3, FAT4, FBXO10, FBXO30, FBXW10B, FCSK, FGD6, FGF23, FKBP1B, FLOT2, FMO5, FNDC3B, FOSL1, FOXJ2, FOXN2, FOXN3, FOXP1, FRA10AC1, FRK, FRMD5, FUCA2, FUT8, FUT9, GAB1, GABRA3, GALNT7, GARIN1B, GAS1, GATA3, GATAD2B, GBP5, GCH1, GIMAP6, GINS3, GLCE, GLP1R, GMFB, GMIP, GMNC, GNAI2, GNAO1, GNAQ, GOLPH3L, GP5, GPR12, GPR156, GPR158, GPR22, GPR85, GPSM2, GREM2, GRID1, GRM7, GSDMB, GSE1, GYPE, H6PD, HCN3, HDAC1, HERC6, HK1, HNF4A, HPCAL4, HPSE, HS2ST1, HSBP1, HSPA1B, HTR2C, HYAL3, HYCC2, IGF2BP3, IGFBP3, IGSF1, IGSF3, IKBKE, IL21R, IL2RB, IL6R, ILDR2, INA, INKA2, INPP5K, IQGAP3, IRAK2, IRF2BP2, IRGQ, ISY1, ISY1-RAB43, ITCH, ITSN1, JADE2, JAG1, JAKMIP1, JCAD, JMJD1C, JPH1, JRK, KALRN, KCNA2, KCNA6, KCNH7, KCNK3, KCNQ3, KDM5D, KDM7A, KIAA0825, KIAA1210, KIAA1217, KIF17, KIT, KITLG, KLF12, KLF17, KLF2, KLF4, KLK13, KLRC4-KLRK1, KLRD1, KLRK1, KMT2D, KMT5B, KRI1, KRT74, KY, LARP4B, LCORL, LDHA, LEF1, LELP1, LGI1, LGR4, LHX2, LILRA1, LIMD2, LIN28B, LMAN1, LMAN2L, LNPK, LOXL3, LPAR2, LPIN3, LPO, LRPAP1, LRRC40, LRRC46, LRRFIP1, LRRTM2, LYPLAL1, LYSET, LYST, LZTS2, LZTS3, MAGT1, MAP2K1, MAP3K14, MAP7D3, MAPT, MARCHF5, MARCHF8, MARCKS, MBLAC1, MC2R, MCFD2, MCIDAS, MCTP1, MDM4, MED8, MET, METAP1, METTL4, MEX3C, MGAT4A, MGAT5B, MIDEAS, MIER2, MIER3, MIGA2, MLLT1, MLLT3, MMAB, MMP25, MOAP1, MON2, MPP2, MPPED2, MPV17L2, MRPL10, MRPL52, MS4A2, MSL2, MSTN, MTA2, MTCL2, MTHFR, MTMR10, MTMR12, MTMR4, MTMR9, MYB, MYCN, MYH9, MYNN, MYO1C, MYOCD, MYRF, MYRIP, MYT1, NAGPA, NAPEPLD, NAV1, NAV3, NCDN, NCEH1, NDST1, NDUFC2-KCTD14, NECTIN1, NETO1, NFE2L1, NISCH, NKTR, NMUR1, NOL10, NOS1AP, NOTCH1, NOTCH2, NPNT, NR4A2, NRIP3, NRN1, NSD1, NUMBL, NUP43, OAZ2, OLFML1, OLIG3, OPN4, OR2H1, ORAI3, OSGIN2, OXSR1, P2RY14, PACS1, PALM2AKAP2, PAPPA, PAQR7, PAX5, PAX8, PCSK7, PDCD4, PDE4B, PDE7B, PDGFRA, PDXK, PEA15, PEAK1, PEG10, PER2, PEX5L, PFKM, PGAP4, PGF, PGM1, PID1, PIP4P2, PIP5K1A, PITPNC1, PKIA, PKP4, PLA2G15, PLAG1, PLCB1, PLCG1, PLEKHH2, PLEKHM3, PLET1, PLOD1, PLPBP, PLPP5, PNOC, POFUT4, POGZ, POU2F1, POU3F3, PPARGC1B, PPDPFL, PPFIA1, PPM1A, PPM1L, PPM1M, PPP1R10, PPP1R11, PPP1R14D, PPP1R16B, PPP1R3E, PPP2R3A, PPP2R5A, PPP4R2, PRDM11, PRKACB, PRKAG1, PRKCB, PRKCQ, PRKD1, PROX1, PRR11, PSMD5, PTGIS, PTPN11, PTPN2, PTPN4, PTPRJ, PTPRM, PURB, PXDC1, RAB21, RAB43, RAD9B, RALGPS1, RALGPS2, RALY, RANBP10, RAP1GDS1, RASGEF1C, RASL12, RBBP5, RBMS2, RCAN1, RDH11, RELN, RETREG1, RFX3, RGS17, RHOBTB3, RHOJ, RIMS3, RNASEL, RNF128, RNF144B, RNF213, RNF38, RNF44, ROCK1, RORA, RPGRIP1L, RPRD1B, RPS6KA4, RPS6KL1, RRAGC, RRAS, RSPO4, RTL6, RTL8A, RTN4, RTN4RL1, RUFY2, RUSF1, RXFP1, RXYLT1, S1PR2, S1PR3, SACK1A, SAMD12, SAR1A, SATB1, SATB2, SC5D, SCML2, SCN1A, SCN2A, SCN2B, SCNN1G, SDK2, SDR9C7, SEC61A1, SEMA4B, SEMA4C, SEMA4F, SEPTIN3, SERPINF2, SF3B3, SFT2D1, SFT2D3, SGPP1, SGSM2, SGTA, SH3PXD2A, SH3PXD2B, SHANK3, SHISA7, SHKBP1, SHOC2, SIDT1, SIDT2, SIPA1, SIRPB1, SIRT1, SLC10A2, SLC25A27, SLC25A35, SLC25A44, SLC27A4, SLC2A4RG, SLC2A8, SLC35G2, SLC37A3, SLC38A12, SLC44A2, SLC4A7, SLC6A1, SLC6A17, SLCO2A1, SLCO3A1, SMAD4, SMCO1, SMIM15, SMIM24, SMPD1, SNAI1, SNTB2, SNX12, SNX15, SNX17, SNX4, SNX9, SOCS7, SPEN, SPICE1, SPRED1, SPRN, SPRY3, SPSB4, SRC, SRPRA, SSX5, STAB2, STING1, STK32A, STK35, STK38L, STRAP, STRN3, STX17, STX1A, SUCO, SULT1C4, SURF4, SVIL, SVOP, SWAP70, SWT1, SYNC, SYNJ1, SYT1, SYT4, SYT9, SZRD1, TAF4B, TAF5, TAL2, TANC2, TASOR, TBC1D2B, TBCK, TBL1XR1, TCF7, TDRD6, TENT5A, TEX264, TFCP2L1, TGFBRAP1, TGIF2, THSD4, TM9SF3, TMCC3, TMEM109, TMEM164, TMEM184B, TMEM200B, TMEM250, TMEM255A, TMEM273, TMEM59L, TMEM72, TMEM74, TMEM79, TMSB10, TMTC3, TNFSF14, TNRC18, TNRC6B, TOB2, TOX, TP53INP2, TPCN2, TPD52, TPD52L3, TPPP, TRANK1, TRIM67, TRIQK, TSEN15, TSN, TTC19, TUBGCP3, TULP1, TWIST2, UBE2QL1, UBL4A, UBN2, UBP1, UCK2, UCN2, UCP3, UHRF2, ULBP2, UNC13C, USF1, USP24, USP31, USP54, VAMP2, VAT1, VCL, VPS37B, VPS4A, VTCN1, VWA5B2, WAC, WASF1, WDCP, WDR77, WIPI2, WSCD2, XBP1, XIRP1, XPO5, XYLT1, YKT6, YTHDC1, YY1, ZBTB20, ZBTB46, ZBTB9, ZC3H4, ZCCHC17, ZDHHC15, ZDHHC16, ZDHHC17, ZDHHC23, ZFHX4, ZHX2, ZMYM4, ZMYM5, ZMYND11, ZNF16, ZNF281, ZNF282, ZNF304, ZNF530, ZNF551, ZNF641, ZNF644, ZNF844, ZNFX1, ZYG11B

Column: Table3.XLSX-Arkusz1-Unnamed_7
Caption: Click here for additional data file
Genes (356): ABCC9, ABI1, ACVR1C, ADAMTS9, ADAT2, ADCYAP1, AEBP2, AKAP6, AKTIP, ALDH1A3, ALDH6A1, ALKBH8, AMOT, ANGPTL5, ANKH, ANKRD50, ANKRD62, AP1S2, APC, ARHGAP12, ARID1A, ARMC8, ATG4C, ATM, ATP11C, B3GLCT, BAAT, BICC1, BTBD7, C16orf54, C3orf52, C5orf24, C6orf118, CA13, CAB39, CACNA1E, CALB1, CALD1, CAMK4, CAPN1, CAPRIN1, CAPZA1, CATSPERE, CCDC88A, CD1C, CD302, CD34, CDK17, CELF1, CEP104, CFAP221, CFL2, CHAC2, CHCHD1, CLDN1, CLOCK, CLVS2, CNEP1R1, CNTLN, COBLL1, COX11, CPEB2, CREB1, CTNNA1, CTSS, CWC15, CXADR, CYBB, DCAF10, DCBLD2, DCC, DCLK1, DCP2, DCT, DDHD1, DEPDC1B, DHX35, DHX9, DLG2, DMRTA1, DMRTB1, DNAAF6, DNAH5, DNAJB14, DNAJB4, DNAJC16, DNAJC21, DORIP1, DPY19L1, DYNLRB2, DYRK2, EBAG9, EIF2S1, EIF4E, EIF4E3, ELMOD2, ELOVL2, EPDR1, F13A1, F2RL2, FAM120A, FAM135B, FAM81A, FAM91A1, FBXO3, FBXO34, FCHO2, FCRL6, FLT3, FNDC7, FRRS1, FZD3, G2E3, GABRA4, GABRB2, GAREM1, GCNT1, GCOM1, GGPS1, GK5, GOLM2, GPATCH2L, GPATCH8, GPC6, GPI, GPM6A, GRM3, GSK3B, HACD1, HACD3, HAPSTR1, HAUS2, HBS1L, HDDC2, HEATR5B, HHAT, HINT3, HIPK2, HOMER1, HOXA13, HOXA2, HYCC1, IKZF1, IL1A, IL6ST, ING3, INO80D, INSIG1, IPMK, ITPR1, KANSL1, KAT6A, KATNAL1, KBTBD6, KCNAB3, KCNMB3, KCTD1, KIAA2013, KIF2A, KIF3A, KITLG, KLF12, KMT2A, KRIT1, LAMP5, LAPTM5, LEMD3, LMAN1, LOC102724594, LRPPRC, LSM14A, LY75-CD302, LYST, MAGI3, MAP2, MAP3K2, MAP9, MARCHF4, MARK1, MATN3, MBD5, MBNL2, MED23, MEF2C, MMP8, MOB1B, MRAS, MRPL42, MTF2, MTMR6, MTPAP, MTREX, MTUS1, MYEF2, MYO5A, MYO6, MYOZ2, MYSM1, MYT1L, NCKAP1, NHEJ1, NIPAL2, NLGN4X, NLGN4Y, NPL, NPTN, NTNG1, NUFIP2, NUP42, OTUD3, P2RY4, PAK2, PARM1, PCDH11X, PCDH7, PCDHB3, PCNX4, PDLIM5, PDX1, PEX7, PGAP4, PI15, PIEZO2, PLAG1, PLCL1, PLEK, PLEKHA1, PLK4, PMS2, POLR2M, PPIP5K2, PPM1A, PPP1CC, PPP2R5D, PPP3CB, PPP6R3, PRKAA2, PRKAR2B, PRP4K, PRR14L, PRSS23, PSMA5, PSME4, PTGER4, PTPN1, PTPN20, PTPN9, PTPRK, PUF60, PURB, RABGAP1, RANBP9, RAP1B, RBBP8, RBM26, RCAN2, REST, RGS20, RHOBTB1, RHOBTB3, RLIM, RNF114, RNF128, RNF14, RPGR, RPRD1A, RSBN1, RTL9, RUFY3, RUNX1T1, RYBP, SATB2, SCAI, SCAMP1, SEC24A, SENP6, SERPINB8, SETD3, SETD6, SETD7, SIKE1, SLC12A5, SLC2A13, SLC35F1, SLC49A4, SLC8A1, SLC9A6, SLITRK3, SMAD2, SMARCD2, SMC6, SMIM10, SMIM13, SMIM43, SNAP23, SP100, SPATA22, SPCS2, SRSF10, STEAP2, STRN, STRN3, SUCO, SV2C, SVIP, SYNCRIP, SYPL1, SYT1, TAF1B, TBC1D15, TBC1D32, TCAIM, TENM1, THAP11, THRB, TIPARP, TLCD4, TMEM123, TMEM168, TMEM200A, TMEM267, TMEM33, TMOD1, TNKS2, TNPO1, TRAM1, TRDN, TTC29, TUT4, U2AF1, UGT2A3, ULK2, USP10, USP14, WDFY1, WDR20, WDR73, WDR76, XIAP, YWHAG, ZC3H12B, ZDHHC17, ZDHHC21, ZNF106, ZNF189, ZNF257, ZNF268, ZNF41, ZNF417, ZNF557, ZNF587, ZNF597, ZNF71, ZNF77, ZNF800, ZWINT

Column: Table3.XLSX-Arkusz1-Unnamed_10
Caption: Click here for additional data file
Genes (693): ABCB5, ABCC5, ABCD1, ABCF2, ABR, ACACA, ACADS, ACAP3, ADAM30, ADAMTS10, ADAR, ADCK1, ADD1, ADGRG6, ADGRL1, ADISSP, ADRA1B, AGAP1, ALDH1A2, ALX4, AMBRA1, AMER3, ANO10, ANP32A, ANPEP, APBB1, APOOL, ARB2A, ARFGAP2, ARHGAP4, ARHGDIA, ARHGEF10L, ARHGEF18, ARHGEF4, ARID1A, ARK2C, ARPC5, ARRB2, ASB14, ASB16, ASB2, ASB6, ASIC4, ASPH, ASPNAT, ATCAY, ATG13, ATG4D, ATN1, ATP10B, ATP11B, ATP11C, ATP2A3, ATP6V0D1, ATP6V1E1, ATP6V1G2, ATP8B2, ATXN7L3, AWAT1, B3GNT7, B4GALNT1, B4GALT3, BACH2, BAHCC1, BAIAP2, BAP1, BBS5, BCAN, BCORL1, BEND3, BGN, BICDL1, BMF, BMP8B, BSPRY, BTBD9, C1QTNF6, CACNA1C, CACNA1S, CACNA2D2, CACNG3, CACTIN, CADM3, CALM3, CALML5, CALN1, CAMKK1, CAPN15, CASKIN2, CASP2, CASTOR2, CBFA2T3, CBX6, CC2D1A, CCDC28B, CCDC33, CCDC68, CCDC85C, CCL22, CCNF, CD1C, CD209, CD276, CD44, CDC20B, CDC42, CDC42SE1, CDH19, CDH5, CDK5R2, CDKN1A, CDPF1, CDSN, CEBPB, CECR2, CELF5, CELSR2, CELSR3, CEND1, CENPP, CEP44, CERS1, CETN1, CHD3, CHIT1, CHL1, CHRND, CHST3, CIC, CIMAP1C, CINP, CLCN4, CLCN7, CLDN15, CLDN23, CLEC7A, CLIP2, CLTB, CMKLR1, CNBP, CNTN2, COL1A1, COL4A6, COPS7B, CORO2B, CPEB1, CPLX2, CPSF4, CPTP, CREBZF, CRHR2, CRIP3, CSF1, CSMD2, CTDSP1, CTDSP2, CTNND2, CXCL16, CYP4F22, DAB2IP, DAP, DCUN1D3, DDIT4, DDX46, DDX54, DDX6, DGKE, DIAPH1, DIDO1, DISC1, DISP3, DIXDC1, DLGAP3, DLK1, DMTN, DMWD, DNALI1, DOCK3, DOLPP1, DPF1, DTNA, DUSP8, DVL1, DVL3, DYRK1A, DYRK1B, ECEL1, EEIG1, EFNB2, EFR3B, EGFL7, EGFR, EIF4A1, ELF4, ELFN2, ELN, EMP2, ENC1, ENTREP2, EPG5, EPHB3, EPHB4, ERC1, ERCC6L2, ERI3, ESRRB, EVA1C, EVC, F8A1, FAM114A2, FAM219A, FAM222A, FAM222B, FAP, FBXL16, FGFR3, FIGNL2, FKBP4, FKRP, FMNL3, FMR1NB, FOSB, FOSL2, FOXI2, FOXK1, FOXM1, FOXP4, FRAT1, FRMD3, FRMPD3, G3BP2, GAB4, GABRR2, GANC, GCM1, GDF11, GHDC, GK5, GLP1R, GLYCTK, GNA12, GNAI2, GOLGA4, GOLGA7B, GPATCH8, GPC6, GPR173, GRHL2, GRM1, GRM4, GSS, GVQW3, GYS1, H6PD, HAP1, HAPLN3, HCN4, HDDC3, HDGF, HEMK1, HERPUD1, HES7, HIC2, HID1, HNRNPUL1, HOXB9, HRH2, HSPA12A, HSPA1L, HTR3A, HTT, HVCN1, ICOSLG, IDH2, IER5L, IGSF8, IL17A, IL24, IMP4, IMPDH1, INKA2, INO80, INO80D, IQGAP3, IQSEC1, IQSEC3, IRF1, IRF2BP1, ITGA5, ITSN1, JAG2, JPH1, JUP, KASH5, KAT6A, KCNAB2, KCNC1, KCNC4, KCNIP3, KCTD15, KDM5B, KDM6B, KEAP1, KHDC1L, KLC2, KLF1, KLHDC7B, KLHL29, KLHL3, KLK4, KLK9, KMT2B, KREMEN1, KRT77, KRT82, KRTAP2-2, KRTAP5-9, KSR2, KYAT1, LARGE2, LASP1, LATS1, LDB1, LGI3, LHX3, LHX6, LIMK1, LIMK2, LMF1, LMNB2, LMTK1, LNPK, LOC730098, LRRC27, LRRC47, LY6D, LYNX1, LZTS3, MAFF, MAP1LC3A, MAP3K9, MAP7D1, MAPK4, MAPKAPK3, MAPKBP1, MARK2, MAVS, MCRIP1, MED10, MED28, MEF2D, MEIOSIN, METTL21A, METTL27, MFGE8, MFSD12, MGAT3, MICALL1, MICOS10, MKNK2, MKRN2, MLEC, MLLT1, MLPH, MLST8, MLX, MMP14, MN1, MNT, MORC2, MPP1, MPV17, MRAS, MRC2, MRFAP1L1, MRPS5, MSL2, MSTN, MTCL2, MTR, MUL1, MYBL2, MYMX, MYO1D, MYRF, MYT1L, N4BP3, NAALADL1, NACC1, NAGPA, NAT16, NAV1, NCKIPSD, NCS1, NECTIN1, NEURL1B, NEXMIF, NFATC2, NFIB, NFIC, NFIX, NGF, NGFR, NIT1, NKX3-2, NMNAT2, NNAT, NOS1AP, NPM2, NRSN2, NSL1, NTN1, NUDC, NUMBL, OBSL1, ODC1, OLFML2B, OPA3, OSCAR, OTUB2, OTUD5, PA2G4, PACS1, PAK3, PALM, PAPPA2, PAQR8, PAX2, PAX9, PBX2, PCBP3, PCIF1, PDAP1, PDCD1, PDGFRB, PDK2, PDPK1, PDXP, PEDS1, PER1, PERM1, PEX26, PFAS, PGRMC2, PHAF1, PHF24, PHOSPHO1, PIP5K1C, PISD, PITPNM2, PKIA, PLA2G6, PLBD2, PLCB1, PLEKHG4B, PLEKHM1, PLEKHO1, PML, PNKD, PPAN-P2RY11, PPARD, PPIB, PRAF2, PRG2, PRICKLE3, PRKACA, PRKCQ, PRM2, PRPH2, PRR12, PRR23E, PRR35, PRX, PSME3, PTGFR, PTK2B, PVALB, PYCR2, PYGB, R3HDM4, RAB40C, RAB5B, RAB6B, RAB8A, RAB9B, RAC2, RAD9B, RANBP1, RAP2B, RASAL2, RASL10B, RBBP4, RBFOX2, RBM5, RCC1, RCC1L, RELL2, REN, REXO1, RFFL, RGMA, RIMS4, RLIM, RNF187, RNF24, RNF43, RNPEPL1, ROR2, RPRM, RPS6KA4, RPUSD1, RTEL1, RTL10, RTP1, S100A16, S1PR1, SAMD4B, SAP30BP, SBK1, SCAF1, SCAMP5, SCN1A, SCN4A, SCN5A, SCN7A, SDK1, SDR16C5, SELENON, SELL, SEMA4F, SEPTIN6, SEPTIN9, SERPINB12, SERPIND1, SEZ6L2, SGSM1, SH3PXD2A, SHANK1, SHANK2, SHANK3, SHISAL1, SLC11A2, SLC17A4, SLC20A2, SLC23A2, SLC38A3, SLC38A7, SLC43A2, SLC44A2, SLC48A1, SLC4A2, SLC4A3, SLC52A3, SLC5A6, SLC6A9, SLC8A3, SLC9A1, SLFNL1, SMARCC2, SMG6, SMIM3, SMOX, SNED1, SNPH, SNX19, SOX12, SP6, SP8, SPATA2, SPIN1, SPMIP1, SPOCK2, SPPL3, SPRED3, SPRY4, SQSTM1, SRC, SREBF2, SRF, SRM, SRMS, SSC4D, SSNA1, SSX2, SSX2B, ST6GALNAC6, ST8SIA2, ST8SIA3, STAT5A, STING1, STK24, STK32B, STK39, STK40, STRIP2, STRN4, STUM, STX2, SUFU, SUPT3H, SYDE2, SYNGAP1, SYNGR3, SYP, TAF1C, TANC2, TBC1D16, TBX6, TCAIM, TCL1B, TCP1, TEAD2, TEC, TECR, TEF, TENT5D, TFDP2, TFE3, TFEB, THBS3, THEM4, THY1, TIPE1, TLN2, TLNRD1, TMBIM6, TMEM134, TMEM150A, TMEM183A, TMEM184B, TMEM187, TMEM201, TMEM229B, TMEM25, TMEM41A, TMEM68, TMUB1, TNIK, TP73, TPCN1, TRABD2B, TRIM11, TRIM14, TRIM26, TRIM5, TRIM65, TRPM2, TSPAN11, TSPAN18, TSPAN3, TSPYL2, TSPYL6, TTC28, TYRO3, UBA52, UBE2L3, UBE2O, UBR2, USF2, USP2, VENTX, VGF, VSX1, VSX2, WASF2, WDR41, WDR5, WFIKKN2, WIPF2, WNT3, WNT3A, WNT9B, XBP1, YPEL4, YY1AP1, ZBTB4, ZBTB46, ZC3H7B, ZDHHC6, ZFPL1, ZMYM4, ZNF177, ZNF316, ZNF341, ZNF500, ZNF559-ZNF177, ZNF608, ZNF609, ZNF704, ZNF84, ZNF853, ZNF865, ZNRF1
